Paper: PMC4849026
Gene lists read by software from the paper's tables and supplementary files (Rummagene). Names were converted to human gene symbols, whatever the organism studied; row order is not kept.

Column: ijms-17-00570.nxml--Target
Caption: by miRTarBase and the target genes for which strong evidence existed are summarized in **Table 2**  Top 10 of the predicted target genes for miR-215 that identified by MiRTarBaseLess Strong EvidenceWestern BlotWNK1ALCAMRB1ZEB2PTPRTACVR2BCTNNBIP1DTLGABPB1SYNGR1
Genes (10): RB1 ACVR2B WNK1 SYNGR1 GABPB1 CTNNBIP1 ALCAM PTPRT ZEB2 DTL
